Source: Rummagene, which extracts columns of genes from supplementary tables. Genes are given as human symbols even where the study used another organism, and not in the table's order.

Genes (6): C2, C3, C4A, C5, C6, C7
Column: Supplementary_file_5.DOCX-4-Item_ID

Genes (5): ACKR2, CENPX, DIO2, MAB21L3, UBA7
Column: Supplementary_file_5.DOCX-5-Item_ID

Paper: PMC13683629
